Paper: PMC11899394
Gene lists read by software from the paper's tables and supplementary files (Rummagene). Names were converted to human gene symbols, whatever the organism studied; row order is not kept.

Column: 12864_2025_11437_MOESM1_ESM.xlsx-TableS4-CLR-Unnamed_3
Genes (14): ACSS2 CA10 CSMD3 DGAT2 DNAJC24 FA2H FAM13C FMO3 GHR KIF2B PCDH15 RNF180 VEGFC ZFAND3

Column: 12864_2025_11437_MOESM1_ESM.xlsx-TableS5-Fst-Unnamed_3
Genes (30): ACSS2 APOOL ATF7 CABCOCO1 CHMP5 DCAF12 DENND1A EDN3 IRAK3 KNTC1 LARP4B MRTFB NCKAP1L NFX1 PALS1 PANK3 PUM2 RANBP10 RBFOX2 RNF121 RPTOR RRM1 SESN1 SPINK4 STC1 THUMPD3 UBAP2 VPS13C ZDHHC20 ZMYM2

Column: 12864_2025_11437_MOESM1_ESM.xlsx-TableS6-XP-EHH-Unnamed_3
Genes (22): ACSS2 CCDC88A CRPPA CRYL1 FBXO8 FCHSD2 IFT88 NHSL1 NRG1 NUDT6 PDE4D PLPP1 POU3F3 RAI14 RHOB SAP18 SPEF2 SPIDR STIM1 TET2 VPS13C ZDHHC20

Column: 12864_2025_11437_MOESM1_ESM.xlsx-TableS7-XP-CLR-Unnamed_3
Genes (29): ACSS2 CAPN10 CFAP54 DNAH3 EPDR1 ETNPPL EXOC2 GABRB2 GALNT8 GDPD5 GOLGA7B ITK KANSL2 LRP1B MAP2K6 MGAT4C MPV17L PLCB4 RBM19 RCC1L RFX4 RORB SBF2 STAU2 TNC WSCD2 ZBTB41 ZNF536 ZNF831
